Paper: PMC11079014
Gene lists read by software from the paper's tables and supplementary files (Rummagene). Names were converted to human gene symbols, whatever the organism studied; row order is not kept.

Column: 41419_2024_6694_MOESM1_ESM.pdf-4-Unnamed_1
Genes (36): AHNAK AKT1 BMP1 BMP2 BMP7 CALD1 CAMK2N1 CAV2 CDH1 CDH2 COL1A2 COL3A1 COL5A2 CTNNB1 DSC2 DSP EGFR ERBB3 ESR1 F11R FGFBP1 FN1 FOXC2 FZD7 GNG11 GSC GSK3B IGFBP4 IL1RN ILK ITGA5 ITGAV ITGB1 JAG1 KRT14 KRT19

Column: 41419_2024_6694_MOESM1_ESM.pdf-5-KRT7
Genes (40): DESI1 GEMIN2 MAP1B MMP2 MMP3 MMP9 MSN MST1R NODAL NOTCH1 NUDT13 OCLN PDGFRB PLEK2 PTK2 PTP4A1 RAC1 RGS2 SERPINE1 SMAD2 SNAI1 SNAI2 SNAI3 SOX10 SPARC SPP1 STAT3 STEAP1 TCF3 TCF4 TFPI2 TGFB1 TGFB2 TGFB3 TIMP1 TMEFF1 TMEM132A TSPAN13 TWIST1 VCAN

Column: 41419_2024_6694_MOESM1_ESM.pdf-6-VIM
Genes (9): ACTB B2M GAPDH VPS13A WNT11 WNT5A WNT5B ZEB1 ZEB2
